Paper: PMC11527320
Source: Rummagene, which extracts columns of genes from supplementary tables. Genes are given as human symbols even where the study used another organism, and not in the table's order.

Column: pone.0310362.s005.xlsx-S1_Table-S1_Table_PANoptosis-related_Genes_in_GeneCards_Database
Genes (265): AATF ABCB1 ABL1 AEN AIFM1 AIFM2 AIFM3 AKT1 AKT2 AKT3 ANXA5 APAF1 API5 APP AR AREL1 ATM AVEN BAD BAK1 BAX BBC3 BCL2 BCL2A1 BCL2L1 BCL2L10 BCL2L11 BCL2L13 BCL2L14 BCL2L2 BDNF BECN1 BFAR BID BIK BIRC2 BIRC3 BIRC5 BIRC6 BIRC7 BLCAP BNIP3 BOK BRCA1 CAAP1 CASP1 CASP10 CASP14 CASP2 CASP3 CASP4 CASP5 CASP6 CASP7 CASP8 CASP9 CAT CCAR1 CCAR2 CCNA2 CCNB1 CCND1 CD4 CD40 CDH1 CDK1 CDK2 CDK4 CDK5 CDKN1A CDKN1B CDKN2A CFLAR CHEK1 CHEK2 CHUK CIAPIN1 CLU CSE1L CTNNB1 CTSD CXCL8 CXCR4 CYCS CYLD DAPK1 DAXX DDIAS DDIT3 DFFA DFFB DIABLO E2F1 ECSCR EGF EGFR ELAPOR1 ELAPOR2 ENDOG ERBB2 ESR1 FADD FAF1 FAS FASLG FOS FOXO1 FOXO3 GSK3B GZMB HDAC1 HDAC9 HIF1A HIPK2 HMGB1 HMOX1 HRAS HRK HSP90AA1 HSPA1A HSPA4 HSPA5 HSPB1 HTRA2 IFI27 IFNA1 IFNG IGF1 IGF1R IGFBP3 IKBKB IKBKG IL10 IL1B IL2 IL24 IL2RA IL3 IL6 IPMK IRF1 ITPK1 JAK2 JUN KRAS KRT18 LGALS1 LMTK1 MAP2K1 MAP2K4 MAP3K1 MAP3K5 MAP3K7 MAPK1 MAPK10 MAPK14 MAPK3 MAPK8 MAPK9 MCL1 MDM2 MLKL MOAP1 MTOR MYC NAIF1 NAIP NFE2L2 NFKB1 NFKBIA NGF NGFR NIBAN1 NIBAN2 NIBAN3 NLRP1 NOL3 NOS2 NR3C1 NR4A1 NRAS PAK2 PARP1 PAWR PCNA PDCD4 PDCD5 PDCD6 PEA15 PERP PIK3CA PIK3CG PIK3R1 PMAIP1 PML PPARG PPP1R13B PRKCA PRKCD PRKCE PRPF8 PTEN PTGS2 PTK2 PTPA PYCARD RAF1 RARA RB1 RELA RIPK1 RIPK2 RIPK3 RNF7 SEPTIN4 SIRT1 SIVA1 SMPD1 SOD1 SOD2 SP1 SQSTM1 SRC STAT1 STAT3 STK4 SYVN1 TERT TGFB1 THAP1 THOC1 TNF TNFAIP3 TNFRSF10A TNFRSF10B TNFRSF10C TNFRSF10D TNFRSF11B TNFRSF1A TNFRSF1B TNFRSF25 TNFRSF6B TNFSF10 TNFSF11 TNFSF12 TP53 TP53AIP1 TP53BP2 TP63 TP73 TRADD TRAF1 TRAF2 TRIAP1 TXN VDAC1 VEGFA XAF1 XIAP YAP1 YWHAB YWHAE YWHAQ YWHAZ ZBP1

Column: pone.0310362.s005.xlsx-S1_Table-Unnamed_1
Genes (265): ACHE ACIN1 ACTA2 ALOX12 APEX1 ATF2 ATF3 ATF4 ATG5 ATR ATRAID AURKA AXIN1 BAG1 BAG3 BAG4 BAG6 BCAP31 BCL10 BCL2L12 BCL2L15 BCL6 BMF BMP2 BMP4 BMP6 BNIP3L BRAF BTK C1QBP CAPN1 CARD16 CARD8 CASP12 CASP8AP2 CAV1 CBL CCND3 CD27 CD274 CD36 CD40LG CD47 CD5L CDC25A CDC25C CDK5R1 CDK6 CDKN3 CENPS CIDEA CIDEC CRADD CREB1 CSF2 CSF3 CSNK2A1 CTSB CXCL12 DAP3 DAPK2 DAPK3 DEDD DNAJA3 DNASE1L3 DNM1L DNMT1 DPF2 DUSP1 DUSP19 DYNLL1 EGR1 EIF2AK2 EIF2AK3 EIF2S1 EP300 EPO ERBB3 ERBB4 ERN1 ESR2 EZH2 FASN FCMR FGF2 FGFR2 FGFR3 FHIT FLT3 GADD45A GAPDH GAS2 GDF15 GSK3A GSN H2AX HDAC2 HGF HK2 HSP90AB1 HSPA8 HSPD1 IAPP ICAM1 IER3 IFNB1 IGF2 IL15 IL17A IL18 IL1A IL4 IL5 IL9 INS IRF3 IRS1 ITGB1 ITPR1 JAK1 KAT5 KDR KIT KITLG LCK LGALS3 LMNA LMNB1 LTBR LYN MADD MALT1 MAP2K6 MAP2K7 MAP3K14 MAPK11 MAPK8IP1 MAPT MDM4 MET MFN2 MKI67 MMP2 MMP9 MYCN NDRG1 NFKB2 NLRP3 NOS1 NOS3 NOTCH1 NOX4 NPM1 NQO1 NRG1 NTRK1 NTRK2 ODC1 OLR1 OPA1 PAK1 PCSK9 PDCD1 PDCD10 PDCD6IP PDPK1 PIDD1 PIK3CB PIK3R2 PIM1 PLEKHF1 PLEKHF2 PLK1 PPARA PPP1R13L PPP1R15A PPP2CA PRF1 PRKAA1 PRKCB PRKCI PRKCQ PRKCZ PRKD1 PRKDC PRKN PSEN1 PTK2B PTPN11 PTPN13 PTPN3 PTRH2 RAC1 RARB RASGRP1 RASSF1 RBM5 REL RELB RET RNASEL RNF34 ROCK1 RPS3 RPS6KA1 RPS6KB1 S100A9 SATB1 SERPINB5 SFN SFRP1 SH3GLB1 SHC1 SLC25A4 SLC25A5 SLC25A6 SMAD2 SMAD7 SPHK1 SPHK2 SPP1 SPTAN1 STAT5A STK11 STK17A STK17B STK24 STK3 STPG1 SUMO1 TET2 TFAP2A TGFA TGFBR1 TGM2 THBS1 TIA1 TIGAR TIMP1 TIMP3 TLR2 TLR4 TNFRSF12A TNFRSF13B TNFRSF21 TNFSF13B TNFSF14 TOP1 TRAF3 TRAF5 TRAF6 TRIM27 TSC2 TSPO TYMP UACA UNC5A UNC5B VIM WWOX XBP1 XRCC6 YWHAG YWHAH YY1

Column: pone.0310362.s005.xlsx-S1_Table-Unnamed_2
Genes (265): ABCC1 ACP1 ACTB ADA ADIPOQ AGER AHR AIMP1 ALK ALOX5 ANXA1 APC APOE AREG ASAH2 ATF6 AURKB AXL BCL2L2-PABPN1 BCR BEX3 BMI1 BMP7 BMX BNIP1 BRCA2 CALR CAPN2 CARD11 CAST CCL2 CCN2 CCND2 CD28 CD44 CDK11B CELF2 CENPS-CORT CREBBP CSF1 CSNK2A2 CTLA4 CTSG CUL1 CXCL10 CXCR3 DAB2IP DAD1 DIDO1 DKK1 DNAJB13 DNASE1 DNTT E2F3 EDN1 EI24 EIF4E EIF4G2 EIF5A ELANE ELAVL1 EPHA2 EPHA3 ETS1 F2R FAIM FAIM2 FGF1 FGF7 FGFR1 FGFR4 FIS1 FLT1 FN1 FNIP2 FOXM1 FOXP3 FYN G6PD GABARAP GADD45B GAS6 GCG GDNF GIMAP5 GJA1 GLI1 GORASP1 GRB2 GSDME GSTP1 GZMA HAX1 HBB HBEGF HDAC3 HMGCR HNRNPA1 HNRNPK HSF1 HSP90B1 HSPA9 HTATIP2 HTT HUWE1 ID1 IER3IP1 IFI6 IFIH1 IGF2R IKBKE IL13 IL7 ING1 IRAK1 ITCH ITGAM ITGB4 JAK3 JUND KEAP1 KLF10 KMT2A LATS2 LCN2 LEP LGALS9 LTA MAGED1 MAP2K2 MAP2K3 MAP3K6 MAPK13 MAVS MAX MECOM MEF2A MEF2D MIF MLH1 MMP1 MPO MSH2 MXD1 MYB NDUFS4 NFKBIB NLRC4 NOD1 NOD2 NR1H2 NRP1 NTF3 NTRK3 NUMA1 NUPR1 P2RX7 PARK7 PDGFRA PDGFRB PECAM1 PHB1 PHLDA1 PHLPP1 PIK3C3 PIK3CD PIM2 PIM3 PIN1 PINK1 PKM PKN1 PLCG1 PLK3 PLSCR1 PPIA PPM1D PPM1F PPP1CA PPP2CB PPP2R2B PRDX1 PRDX2 PRDX5 PRKAB1 PRKACA PRKCG PRKCH PRNP PROM1 PSIP1 PSMB8 PSMC4 PSMC6 PTGS1 PTHLH PTPN6 PTPRC RACK1 RALBP1 RARS1 RFFL RHOA RHOB RNF144B RPS27A RUNX2 RXRA S100A8 SET SFPQ SFRP2 SFRP4 SH2D1A SIAH1 SIRT3 SKP2 SMAD3 SMAD4 SMPD2 SNCA SOCS3 SOX4 SPATA4 SREBF1 STAT5B SYK TAX1BP1 TFDP1 TFPT TFRC TG TGFB2 TGFBR2 THAP3 THPO TIAL1 TICAM1 TLR3 TMBIM6 TNFRSF11A TNFRSF8 TNFSF13 TNFSF15 TOP2A TPT1 TRAF4 TRIM28 TSC1 TUBB TUG1 TWIST1 TXN2 TXNIP TYMS UBC UGCG USP7 VCAM1 VDAC2 VDR WEE1 WT1 XDH ZC3H12A

Column: pone.0310362.s005.xlsx-S1_Table-Unnamed_3
Genes (265): ABCG2 ACTA1 ADK ADM AGAP2 AGTR1 ALPP ANGPT1 ANGPT2 ANXA2 APIP ARHGDIB ARRB2 ATP2A2 ATP8A1 BARD1 BCAR1 BCLAF1 BSG BUB1B CALM1 CAMK2G CAPNS1 CCL5 CCN4 CCNE1 CCNG1 CCR5 CCR7 CD14 CD19 CD247 CD69 CD70 CD8A CDIP1 CDK11A CDK7 CEACAM1 CFTR CIB1 CIDEB CLN3 CLSPN CNR1 COX5A CR2 CRP CRYAB CTNNA1 CTSL CYP2E1 DAP DCC DDX5 DEDD2 DEK DHCR24 DNAJA1 DUT EAF2 EBAG9 EIF4EBP1 ELK1 EPAS1 EPOR ETS2 EZR F3 FBXW7 FEM1B FKBP8 FLT4 FOXA1 FOXP2 GAB1 GAS1 GFER GH1 GHRL GNAS GNRH1 GNRH2 GOLGA2 GPER1 GPX1 GRAMD4 GSDMD GSR HDAC4 HDAC6 HDGF HELLS HLA-B HLA-G HMGA2 HSD17B10 HSPA1B HSPB2 HYOU1 ID3 IDO1 IL1R1 IL6ST IL7R ILK ING3 ING4 INPP5D INSR ITGA6 ITGAV ITGB2 ITGB3BP ITIH4 JADE1 KAT2B KLF11 KLF4 KLF6 KLK3 KLLN KPNB1 KRIT1 KRT8 LALBA LATS1 LRBA MAF MAGEH1 MAP3K15 MAPK12 MAPK7 MAPKAPK2 MEFV MGMT MMP14 MMP7 MT-CYB MTDH MUC1 MYD88 MYLK NAMPT NBN NDRG2 NDUFA13 NFATC1 NFKBIE NLRP10 NOTCH2 NTN1 NUCLEOLIN NUDT6 OGG1 OSMR PARM1 PDCD2 PDCD7 PDK1 PEBP4 PEG3 PGF PGR PHLPP2 PIK3R3 PLA2G4A PLA2G6 PLAU PLAUR PLG PLSCR3 PPARD PPARGC1A PPID PPM1A PPM1L PPP2R1A PPP2R5C PPP3CA PPP3CB PPP3CC PRKAR1A PRL PRODH PSEN2 PSMC2 PSMC5 PSMD10 PSMD2 PSME3 PTGES PTPMT1 PTTG1 RAD21 RAD51 RALA RARG RASSF5 RASSF6 RNF13 RNF41 RNPS1 RPS6KA2 RPS6KA3 RTN4 RUNX1 RUNX3 RUVBL2 S100A4 S100B SAP18 SAV1 SELE SEMA3A SERPINB9 SERPINE1 SERPINF1 SFRP5 SGK1 SH3KBP1 SHH SIRT6 SLC2A1 SLK SMN1 SMPD3 SNAI2 SOCS1 SOS1 SOX2 SRF SRGN STAT6 STUB1 TAF6 TAT THAP2 TIMP2 TKT TMBIM4 TNFAIP8 TNFRSF13C TNFRSF17 TNFRSF4 TNFRSF9 TNIP2 TP53BP1 TP53INP1 TSC22D1 TTF2 TUBA1B UBD UBE2D1 UBE2K UNC5D USP10 VEGFC VHL WNT1 XPO1 XRCC5 YBX1 ZAP70 ZFAT

Column: pone.0310362.s005.xlsx-S1_Table-Unnamed_4
Genes (264): ACVR1C ADCYAP1 AFP AGT AIM2 AKTIP ALB ALOX15 AMBRA1 ANP32A APBB1 ARNT ARRB1 ASAH1 BAG5 BEX2 BGLAP C1D CALM2 CANX CARD14 CCN1 CD38 CD80 CDC42 CDH2 CDK9 CDKN2B CEBPA CERK CERKL CFL1 CHI3L1 CIP2A CKS1B CNR2 COL4A2 CRIPTO CSRNP1 CSRNP3 CTBP1 CTRL CTTN CYP1A1 CYP1B1 DCAF1 DCK DDB2 DDIT4 DDX3X DKK3 DLC1 DNMT3A DPP4 DPP8 DPP9 DRAM1 DSG1 DSP E2F2 E2F4 EEF1A1 EGLN3 EIF3A EIF3F EIF4G1 ERCC1 ERCC2 F2RL1 FAP FASTK FCGR3A FGF14 FGF4 GADD45G GAL GAST GATA4 GCLC GDF2 GDF5 GDF6 GFAP GLO1 GLRX2 GNLY GPT GSDMA GSDMB GSDMC GZMM H1-1 H1-5 H4C16 HCK HDAC7 HIP1 HIPK1 HIPK3 HLA-A HLA-C HLA-DQB1 HMGA1 HMGB2 HOXA5 HSPG2 ID2 IFIT2 IFNA2 IFT57 IGFBP5 IL11 IL1RN IL21 IL31RA IL6R IRF4 IRF7 IRS2 ITPR3 IVL JUP KHDRBS1 KL KLF5 KNG1 LDHA LMTK2 LRRK2 LTF MAD2L1 MAGT1 MAP1LC3A MAP1LC3B MAP2K5 MAP3K11 MAP3K2 MAP3K3 MAP3K4 MAP4K4 MCM2 MDC1 MELK MFGE8 MITF MKRN1 MMP3 MOB1A MRPL41 MUC4 MVP NCAM1 NEDD9 NF2 NFATC2 NGB NME1 NME2 NME5 NME6 NOP53 NOTCH3 NPPA NRP2 OMA1 P4HB PAK4 PARL PAX2 PAX3 PDGFB PDP1 PEBP1 PEG10 PHLDA2 PIK3R4 PLD1 PLEKHO1 POLR2B POU5F1 PPM1G PPP3R1 PPP5C PPT1 PRDX3 PRDX6 PRKACB PRKG1 PRKRA PRTN3 PSMC3 PSMD1 PSMD13 PSMD3 PSMD4 PSMD9 PTCH1 PTN PXN RAG1 RB1CC1 RBX1 RHBDD3 RIGI RNF31 RPS16 RPSA RTN3 RUVBL1 RYBP SELP SEMA5A SETD2 SHISA5 SIK2 SIX1 SKP1 SLC25A11 SLC9A1 SMARCA2 SOAT1 SORT1 SOX9 SPARC SPATA3 SRSF2 STEAP3 STK26 STMN1 TAB1 TANK TF TFDP2 TGFB3 TGIF1 TLR9 TNFRSF18 TNFSF4 TNFSF8 TOPBP1 TP53I3 TPP2 TPX2 TRIB3 TRIM21 TRPM2 TRPV1 TUBB3 TXNRD1 U2AF1 UBB UBE2D2 UBE2D3 UBE3A UCP2 UHRF1 ULK1 UNC5C UXT VCP WWTR1 XRCC1 ZBTB17 ZEB1

Column: pone.0310362.s006.xlsx-S2_Table-S2_Table_DEGs_of_psoriasis_and_healthy_controls_in_GSE13355
Genes (255): A2ML1 ABCA12 ACP3 ACSBG1 ADAMDEC1 ADAP2 AGTR1 AKR1B10 ALDH1A3 ALOX12B APOBEC3B AQP9 ARG1 ARSF ASPM ATP10B ATP12A BCL2A1 BIRC5 BMAL2 BTC C1QTNF7 C5orf46 CARHSP1 CCL18 CCL20 CCL27 CCNB1 CCNB2 CCR7 CD207 CD274 CDC20 CDH3 CDHR1 CDKN3 CEP55 CERS3 CFAP251 CFB CHAC1 CHAC2 CHI3L2 CHP2 CHRNA9 CKS2 CLDN23 CLDN8 CLEC7A CMPK2 CNFN CRABP2 CRAT CST6 CXCL1 CXCL10 CXCL13 CXCL2 CXCL8 CXCL9 CXCR2 CXCR4 CYSRT1 DES DLGAP5 DSC2 DSG3 ELOVL3 EMX2 EPSTI1 F3 FA2H FABP7 FADS2 FAM110C FAM43A FAR2 FCHSD1 FGFBP1 FLG2 FUT2 GAL GALNT6 GAN GBP1 GBP6 GDA GDPD3 GGH GJB2 GJB6 GK GM2A GPR15LG GREM1 GREM2 GRHL3 GZMB HAL HAS3 HERC6 HPSE HS3ST6 HSD11B1 HSD3B1 HYAL4 IFI27 IFI44 IFI44L IFI6 IFIH1 IFIT1 IFIT3 IGFL1 IGFL2 IL19 IL36A IL36G IL36RN IL37 IRF7 ISG15 ISG20 KCNJ15 KIF20A KLK10 KLK13 KLK6 KRT16 KRT6A KRT77 KRT79 KYNU LAMP3 LCE3D LCN2 LGR5 LRG1 LRRC17 LTF MACROD2 MAD2L1 MELK MKI67 MMP1 MMP12 MMP9 MPZL2 MSMB MUC7 MX1 MXD1 NAMPT NDC80 NOD2 NR3C2 OAS1 OAS2 OAS3 OASL OSR2 PARP9 PBK PCLAF PDZK1IP1 PI15 PI3 PIP PLAT PLBD1 PM20D1 PNP POLR3G PRSS27 PRSS3 PRSS53 PTPN21 PTTG1 RGMB RGS1 RGS20 RHCG RNASE7 RRM2 RSAD2 RTP4 S100A12 S100A2 S100A7 S100A7A S100A8 S100A9 SAMD9 SAMSN1 SCD5 SCGB1D2 SCGB2A1 SDR9C7 SELE SERPINA12 SERPINB1 SERPINB13 SERPINB3 SERPINB4 SLAMF7 SLC16A10 SLC1A6 SLC26A9 SLC46A2 SLC5A1 SLC6A14 SLC7A11 SLC7A5 SOCS3 SORBS1 SOX5 SP8 SPRR1A SPRR1B SPRR2B SPRR2G SPRR3 SPTLC2 TCN1 TGM1 TGM3 THRSP TIGAR TLCD4 TMC5 TMEM255A TMEM45B TMPRSS11D TMPRSS4 TOP2A TPPP TRIM14 TSPAN8 TTC39A TTK TYMP UHRF1 UPP1 UST VNN1 WDR72 WFDC12 WIF1 WNT2B WNT5A XAF1 ZBTB16 ZDHHC21 ZIC1 ZNF273

Column: pone.0310362.s007.xlsx-S3_Table-Unnamed_4
Genes (356): A1BG A2ML1 ABI3BP ACTN4 ACTR3 ADK ADSS2 AHCY AKAP12 AKR1B10 AKR1D1 ALDOA ALYREF ANP32B AOX1 AP2M1 APEH APOA2 APOE AQP1 AQP3 ARCN1 ARF1 ARG1 ARL8B ARPC2 ARPC3 ARPC4 ASPRV1 ATL3 ATP2A2 ATP5F1A ATP5F1B ATP5IF1 ATP5MG ATP6V1B2 ATP6V1E1 BZW1 C1QBP C1S CALML5 CANX CBX3 CCT2 CCT3 CCT4 CCT5 CCT7 CCT8 CDC37 CDC42 CES1 CFD CFI CFL1 CKMT1A CLTC CMA1 CNDP2 CNN3 COL1A2 COL5A1 COL6A6 COPB1 COPE COTL1 COX5B CRABP2 CSTB CTSB CTSD DBI DDAH2 DDX39B DDX5 DEK DHX15 DHX9 DNAJB1 DNAJC7 DYNC1H1 EEF1A1 EEF1D EEF1G EEF2 EIF1 EIF2S1 EIF2S3 EIF3A EIF3C EIF3F EIF3I EIF3L EIF3M EIF4A1 EIF4A3 EIF4E EIF4G1 EIF4H EIF6 EML4 ENO1 EPRS1 ETF1 EZR FABP5 FAM25G FBLN2 FH FHL1 FTL G3BP1 G6PD GAN GAPVD1 GC GFUS GGCT GGH GGT5 GLUL GSDMA GSTO1 GSTP1 H2AC21 HARS1 HDGF HEXB HK1 HNRNPA0 HNRNPA1 HNRNPA2B1 HNRNPA3 HNRNPC HNRNPD HNRNPH1 HNRNPK HNRNPL HNRNPM HNRNPU HRG HSD17B12 HSP90AA1 HSP90AB1 HSPA4 HSPA5 HSPA8 HSPA9 HSPD1 HSPE1 HYOU1 IARS1 IDE IFI16 IL1RN IL36G ILF2 IMPDH2 IQGAP1 ITGB4 ITIH4 IVL KHDRBS1 KNG1 KRT10 LAD1 LAP3 LCN2 LCP1 LDHA LDHB LMNA LRRC59 LTA4H LUC7L2 LXN LY6D MAGOHB MINK1 MTHFD1 MX1 NACA NAMPT NANS NAPA NARS1 NCCRP1 NIBAN2 NME2 NNMT NONO NPEPPS NPM1 NSF NT5C3A NUCLEOLIN OGN ORM1 P4HB PA2G4 PABPC1 PAFAH1B1 PAICS PCBP2 PCOLCE PDHB PDIA5 PGAM1 PGK1 PGM2 PIP4K2A PITPNB PKM PLS3 PNP POLR2B PPIB PPP1CB PPP1R7 PRDX1 PRKDC PSMA5 PSMA7 PSMB7 PSMB8 PSMC3 PSMC4 PSMD11 PSMD12 PSMD2 PSMD6 PSMD7 PSME1 PSME2 PURB QARS1 RAB11B RAB14 RAB1A RAB2A RAB5C RAB6A RAB7A RAC1 RACK1 RAN RBM25 RECQL RHOA RPL10 RPL10A RPL13 RPL13A RPL14 RPL15 RPL17 RPL18 RPL23A RPL26 RPL27 RPL28 RPL29 RPL3 RPL32 RPL35 RPL35A RPL36 RPL39 RPL3L RPL4 RPL5 RPL6 RPL7 RPLP0 RPLP2 RPN2 RPS13 RPS17 RPS18 RPS23 RPS24 RPS27 RPS3 RPS3A RPS9 RPSA RRM1 S100A16 S100A2 S100A7 S100A7A S100A8 S100A9 S100P SAE1 SAMHD1 SBSN SEPTIN7 SERPINB1 SERPINB5 SERPINC1 SET SF3B6 SH3BGRL SKP1 SLC25A13 SLC25A3 SLC25A5 SMARCC2 SPTBN1 SQOR SRP14 SRSF1 SSR4 STAT1 STAT3 STIP1 STMN1 SUCLG2 SULT2B1 SYNCRIP TAF15 TAGLN2 TCP1 TGFBI TGM1 TGM3 TMED10 TMSB10 TNC TOMM70 TPI1 TREX2 TRIM25 TUBB4B TYMP UBA52 UBE2L6 UBE2N UCHL3 USP7 UTRN VAMP8 VAPA VCP VDAC1 VDAC3 VIM WARS1 WASHC4 WDR82 XRCC6 YBX1 YWHAG YWHAQ YWHAZ

Column: pone.0310362.s008.xlsx-S4_Table-S4_Table_PANoptosis-related_DEGs_PDEGs
Genes (36): AGTR1 BCL2A1 BIRC5 CCNB1 CCR7 CD274 CDKN3 CXCL10 CXCL8 CXCR4 F3 GZMB IFI27 IFI6 IFIH1 IRF7 LCN2 LTF MAD2L1 MELK MKI67 MMP1 MMP9 MXD1 NAMPT NOD2 PTTG1 S100A8 S100A9 SELE SOCS3 TIGAR TOP2A TYMP UHRF1 XAF1

Column: pone.0310362.s009.xlsx-S5_Table-S5_Table_PANoptosis-sig
Genes (5): LCN2 NAMPT S100A8 S100A9 TYMP

Column: pone.0310362.s010.xlsx-S6_Table-S6_Table_DEGs_between_different_subtypes_in_psoriasis
Genes (360): A2ML1 ABCA12 ACP3 ACSBG1 ADAMDEC1 ADAP2 ADH1B ADIPOQ AFAP1L2 AFF3 AGR3 AGTR1 AKR1B10 ALDH1A3 ALOX12B APOBEC3B APOD AQP9 ARFGEF3 ARG1 ARG2 ARSF ASPM ATP10B ATP12A BCL2A1 BHLHE41 BIRC5 BMAL2 BTC C14orf132 C1QTNF7 C5orf46 CAB39L CALHM6 CALML3 CARD6 CARHSP1 CCL18 CCL19 CCL2 CCL20 CCL27 CCNA2 CCNB1 CCNB2 CCR7 CD2 CD207 CD24 CD274 CD34 CDC20 CDH3 CDHR1 CDK1 CDK5R1 CDKN3 CEP55 CERS3 CFAP251 CFB CHAC1 CHAC2 CHI3L2 CHL1 CHP2 CHRDL1 CHRNA9 CILP CKS2 CLDN1 CLDN23 CLDN8 CLEC7A CMPK2 CNFN CNKSR2 COBL COXFA4L3 CRABP2 CRIP1 CXCL1 CXCL10 CXCL13 CXCL2 CXCL8 CXCL9 CXCR2 CXCR4 CYP4B1 CYSRT1 DIO2 DLGAP5 DNASE1L3 DSC2 DSG3 ELOVL3 EMX2 ENPP5 EPHX3 EPSTI1 F12 F3 FABP5 FABP7 FADS2 FAM110C FAR2 FBLN1 FCHSD1 FGFBP1 FGFBP2 FLG2 FUT2 GAL GALNT6 GAN GATA3 GBP1 GBP6 GDA GDPD3 GGH GINS2 GJB2 GJB6 GK GM2A GPR15LG GPR68 GPRASP1 GPX2 GREM1 GREM2 GRHL3 GZMA GZMB HAL HAS3 HERC6 HK2 HPSE HR HS3ST6 HSD11B1 HSD17B2 HSD3B1 HYAL4 ID4 IDH3A IFI27 IFI44 IFI44L IFI6 IFIH1 IFIT1 IFIT3 IGFBP6 IGFL1 IL19 IL36A IL36G IL36RN IL37 IL7R IRF7 ISG15 ISG20 IVL KCNJ15 KIF20A KLK10 KLK13 KLK6 KLRB1 KRT16 KRT6A KRT6B KRT77 KRT79 KYNU LAMB4 LAMP3 LCE3D LCK LCN2 LEP LGR5 LIPG LORICRIN LPL LRG1 LRRC17 LTF LYVE1 MACROD2 MAD2L1 MAMDC2 MELK MFAP5 MKI67 MMP1 MMP12 MMP9 MOXD1 MPHOSPH6 MPZL2 MSMB MUC7 MX1 MXD1 NABP1 NAMPT NDC80 NETO2 NFKBIZ NOD2 NR3C2 NUSAP1 OAS1 OAS2 OAS3 OASL OGN OSR2 PAMR1 PARP9 PBK PCDH7 PCLAF PCOLCE2 PCP4L1 PDK4 PDSS1 PDZK1IP1 PGM2 PHLDA2 PI15 PI3 PIP PLA2G3 PLAT PLCB4 PLIN1 PLLP PM20D1 PNP POLR3G POSTN PPARGC1A PPP1R1B PRKCQ PRSS27 PRSS3 PTPN21 PTTG1 RAI2 RBP4 RGMB RGS1 RGS20 RHCG RHOBTB3 RNASE7 RORC RRM2 RSAD2 RTP4 S100A12 S100A2 S100A7 S100A7A S100A8 S100A9 SAMD9 SAMSN1 SCARA5 SCEL SCGB1D2 SCGB2A1 SCN7A SDR9C7 SELE SELL SERPINA1 SERPINA12 SERPINA3 SERPINB1 SERPINB13 SERPINB3 SERPINB4 SLAMF7 SLC16A10 SLC16A6 SLC26A9 SLC46A2 SLC5A1 SLC60A1 SLC6A14 SLC7A11 SLC7A5 SNTB1 SOCS3 SOX5 SPRR1A SPRR1B SPRR2B SPRR2G SPRR3 SPTLC2 STAT1 SYT8 TCN1 TGM1 TGM3 THRSP TIGAR TK1 TLCD4 TMC5 TMEM255A TMEM45B TMPRSS11D TMPRSS4 TOP2A TPBG TPPP TPX2 TRIM14 TSC22D3 TSPAN8 TTC39A TTK TXNDC17 TYMP TYMS UBE2C UBE2T UHRF1 ULBP2 UNC93A UPP1 UST VMP1 VNN1 VSNL1 WDR72 WFDC12 WIF1 WNT2B WNT5A XAF1 ZBED2 ZBTB16 ZDHHC21 ZIC1 ZNF273 ZSCAN18 ZWINT
